Gene lists read by software from the paper's tables and supplementary files (Rummagene). Names were converted to human gene symbols, whatever the organism studied; row order is not kept.

Genes (2377): A2M, A4GALT, AAK1, ABCA3, ABCA4, ABCA7, ABCB4, ABCC4, ABCG1, ABCG2, ABHD12B, ABHD17C, ABHD2, ABTB3, ACBD7, ACKR3, ACSBG1, ACSL1, ACSS3, ACTC1, ACTMAP, ACTN3, ACVR1, ACVR2B, ADA2, ADAM11, ADAM12, ADAMTS10, ADAMTS15, ADAMTS17, ADAMTS19, ADAMTS20, ADAMTS4, ADAMTS8, ADAMTS9, ADCY2, ADCY3, ADCY5, ADCY8, ADCYAP1R1, ADD2, ADGRA2, ADGRB1, ADGRE5, ADGRG2, ADGRV1, ADRA2A, ADSS1, AEBP1, AFAP1, AFF3, AFF4, AGPAT2, AGPAT3, AGPS, AGTRAP, AHNAK, AHNAK2, AHRR, AIF1L, AIFM2, AIG1, AJAP1, AJUBA, AK4, AK5, AK7, AKAP1, AKAP12, AKAP13, AKAP6, ALDH1L2, ALDH4A1, ALDH6A1, ALG14, ALG6, ALPK3, ALPL, ALS2CL, AMOT, AMT, ANGPT1, ANGPT2, ANGPTL2, ANKH, ANKLE1, ANKRD18A, ANKRD18B, ANKRD33B, ANKRD50, ANKRD6, ANO2, ANTXR1, ANTXR2, ANXA1, ANXA2, ANXA6, AOPEP, AOX1, AP1G2, AP1M2, AP1S3, AP5S1, APBA1, APC2, APCDD1, APH1B, APLN, APLNR, APLP2, APOBEC3C, APOC1, APOE, APOL2, APOLD1, APRT, AQP1, ARC, ARFGEF3, ARHGAP10, ARHGAP22, ARHGAP24, ARHGAP26, ARHGAP27, ARHGAP28, ARHGAP29, ARHGAP31, ARHGAP45, ARHGAP6, ARHGAP8, ARHGEF10L, ARHGEF12, ARHGEF16, ARHGEF17, ARHGEF26, ARHGEF28, ARHGEF3, ARHGEF35, ARHGEF39, ARHGEF40, ARHGEF5, ARID3B, ARID5B, ARL2, ARL4A, ARMCX3, ARMCX6, ARRDC3, ARSD, ARSJ, ARV1, ASB13, ASB8, ASCC3, ASMTL, ASPNAT, ASRGL1, ASS1, ASTN1, ASXL3, ATF5, ATF7IP2, ATG4A, ATG7, ATL1, ATOH8, ATOSA, ATOSB, ATP10A, ATP10D, ATP1A2, ATP1A3, ATP1B1, ATP1B2, ATP7A, ATP7B, ATP8A1, ATP9A, ATXN1, AXIN2, AZIN2, B2M, B3GALT1, B3GALT2, B3GALT5, B3GAT1, B3GLCT, B3GNT5, B3GNT7, B3GNT9, B4GALNT1, B4GALNT3, BAALC, BACH2, BAIAP2L1, BAMBI, BARX2, BAZ2B, BBOF1, BBS5, BBS9, BCAM, BCL11A, BCL11B, BCL2L11, BDH1, BEND3, BEND4, BEX1, BEX2, BGN, BICC1, BICDL1, BLACAT1, BMAL2, BMI1, BMP1, BMP2, BMP4, BMP7, BMPR2, BNC1, BNC2, BNIP3, BORCS7, BRF1, BST2, BTBD6, BTN3A1, BTN3A2, C12orf75, C15orf61, C17orf58, C1GALT1, C1QTNF6, C1QTNF7, C1R, C1orf115, C1orf226, C1orf94, C2CD2, C2CD2L, C2CD4C, C3orf52, C3orf70, C5orf24, C6orf132, C9orf72, CA12, CA14, CA4, CAB39L, CABLES1, CABP1, CACNA1A, CACNA1C, CACNA1E, CACNA1G, CACNA1I, CACNA2D3, CACNB3, CACNG4, CACNG7, CACNG8, CADM2, CADM3, CADM4, CADPS2, CALB1, CALCOCO1, CALCRL, CALN1, CAMK1D, CAMK2D, CAMK2N1, CAMKV, CAMSAP3, CAPN6, CARD10, CARNMT1, CASP7, CASP8, CAST, CASZ1, CAT, CBFA2T2, CBFB, CBR1, CBS, CBX4, CCBE1, CCDC136, CCDC160, CCDC169, CCDC171, CCDC177, CCDC24, CCDC3, CCDC33, CCDC50, CCDC69, CCDC71L, CCDC74A, CCDC80, CCDC85C, CCDC88C, CCDC92, CCL2, CCM2L, CCN4, CCNE1, CCNE2, CCNG2, CCSER2, CD101, CD109, CD200, CD248, CD2AP, CD302, CD40, CD44, CD47, CD63, CD74, CD83, CD9, CD99, CDC42BPG, CDC42EP5, CDCA7L, CDH1, CDH10, CDH11, CDH20, CDH23, CDH3, CDH4, CDHR1, CDK19, CDK5R1, CDKL5, CDKN1A, CDKN1B, CDKN1C, CDON, CDRT4, CDS1, CDT1, CDX1, CDX2, CECR2, CEL, CELF2, CELF5, CELSR1, CELSR2, CELSR3, CENPH, CEP112, CEP126, CER1, CES3, CFAP20DC, CFAP263, CFAP298, CFAP298-TCP10L, CFAP91, CFAP92, CGN, CHCHD10, CHD3, CHD9NB, CHEK2, CHGA, CHMP3, CHPF2, CHRDL1, CHRFAM7A, CHRM4, CHRNA7, CHRND, CHST11, CHST15, CHST2, CHST3, CHST7, CHST9, CHSY1, CHSY3, CIART, CIMAP3, CISH, CKB, CKMT1A, CKMT1B, CLDN1, CLDN11, CLDN19, CLDN6, CLDN7, CLEC16A, CLEC1A, CLIP2, CLIP4, CLMN, CLMP, CLN5, CLU, CLVS2, CLYBL, CMAS, CNKSR1, CNKSR2, CNMD, CNN1, CNNM2, CNNM3, CNRIP1, CNTFR, CNTN1, CNTNAP2, CNTNAP3, CNTNAP3B, COBL, COL11A1, COL11A2, COL12A1, COL14A1, COL16A1, COL18A1, COL1A1, COL1A2, COL23A1, COL26A1, COL3A1, COL4A1, COL4A2, COL4A6, COL5A1, COL5A2, COL6A1, COL6A2, COL6A3, COL9A1, COLEC12, COMMD3, COMTD1, COQ2, COQ8A, CORO2A, CORO2B, CPE, CPEB2, CPED1, CPNE4, CPOX, CPQ, CPT1A, CRACD, CRB2, CREB3L1, CREB3L2, CREB5, CREBBP, CRHR1, CRIM1, CRIP2, CRIP3, CRISPLD1, CRISPLD2, CRTC3, CRYBG2, CRYL1, CSDC2, CSGALNACT2, CSMD3, CSPG4, CSPG5, CSRNP1, CSRNP2, CTBS, CTDSP2, CTIF, CTNNA2, CTNND2, CTSB, CTSK, CTSV, CTTNBP2, CUEDC1, CXADR, CXCL12, CXXC5, CYBA, CYBRD1, CYFIP2, CYP24A1, CYP26A1, CYP26B1, CYP2S1, CYP39A1, CYP7B1, CYRIA, CYSTM1, CYTH3, CYTL1, DAAM2, DAB1, DAB2, DACH1, DACT3, DAPK2, DAZAP2, DBNDD1, DBNDD2, DCAF17, DCHS1, DCN, DCX, DDHD1, DDIT4L, DDR1, DDR2, DDX25, DEMA1, DENND1B, DENND2A, DENND2B, DEPDC1B, DES, DGKH, DHRS11, DIPK2A, DISC1, DISP1, DKK1, DKK2, DKK3, DLC1, DLGAP1, DLGAP3, DLL1, DLL3, DLX1, DLX2, DLX5, DLX6, DMD, DMKN, DMRTA1, DMTN, DNAAF11, DNAAF9, DNAH11, DNAI3, DNAJC15, DNASE1, DNM1, DNMT3B, DOC2B, DOCK10, DOCK3, DOK6, DPF3, DPH6, DPP10, DPP4, DPP6, DPP7, DPPA4, DPT, DPYSL3, DPYSL4, DRAM1, DSG2, DSTYK, DTX1, DTX3L, DUSP18, DUSP23, DUSP4, DUSP5, DUSP7, DYNC1I1, DYRK1B, DYRK4, DZANK1, E2F5, EBF4, ECE2, ECM1, EDA, EDAR, EDNRA, EEPD1, EFEMP1, EFHD1, EFNA5, EFNB1, EGFLAM, EGFR, EGLN3, EGR1, EHD2, ELF1, ELF4, ELK3, ELMO1, ELN, ELOVL1, ELOVL2, EMB, EMILIN1, EMILIN2, EMILIN3, EML5, EMP3, EN2, ENC1, ENG, ENHO, ENO2, ENOX1, ENPP1, ENPP4, ENPP5, ENTPD7, ENTREP2, EOMES, EPB41L3, EPB41L4B, EPCAM, EPHA1, EPHA2, EPHB1, EPHB6, EPHX2, EPHX3, EPM2AIP1, EPOP, EPPK1, EPS8, EPS8L2, EPSTI1, ERBB2, ERCC6L, ERN1, ERVMER34-1, ESRP1, ESRP2, ESRRG, ETS1, EVA1A, EVA1B, EVC, EVI5, EXOSC5, F10, F11R, F13A1, F2RL1, F3, FABP5, FABP7, FAM107B, FAM110B, FAM114A1, FAM124A, FAM13B, FAM149A, FAM161B, FAM163A, FAM168A, FAM171B, FAM174B, FAM184A, FAM20C, FAM216A, FAM221A, FAM222A, FAM43A, FAM47E-STBD1, FAM86B1, FAM89A, FAM89B, FARP1, FAT1, FBLIM1, FBLN5, FBN1, FBRS, FBXL17, FBXL3, FBXL7, FBXO27, FCGRT, FCHO1, FDXR, FEZ1, FEZF1, FGD4, FGD5, FGF11, FGF13, FGF17, FGF19, FGF2, FGF4, FGF7, FGF8, FGF9, FGFBP3, FGFR4, FHDC1, FHIP2A, FHL1, FHL2, FHOD3, FIGN, FIGNL2, FILIP1L, FITM2, FKBP11, FKBP14, FKBP7, FKBP9, FLI1, FLNC, FLRT1, FLRT2, FLT1, FLT4, FLVCR1, FMNL3, FMOD, FN1, FNDC4, FNDC5, FOSL2, FOXA3, FOXC1, FOXI3, FOXL1, FOXO3, FRAT2, FRMD4A, FRMD4B, FRMD5, FRMD6, FRZB, FST, FSTL3, FSTL4, FUT9, FXYD5, FYTTD1, FZD1, FZD10, FZD5, FZD6, FZD7, FZD8, GABRA5, GABRB2, GABRB3, GAD1, GADD45A, GADD45B, GAL, GAL3ST1, GAL3ST3, GALNT12, GALNT13, GALNT14, GALNT16, GALNT17, GALNT3, GALNT7, GAP43, GAS1, GAS2L1, GAS7, GASK1B, GATM, GBX2, GCA, GCHFR, GCNT1, GCNT2, GDF10, GDPD2, GDPD5, GFOD1, GFPT2, GGCT, GGT1, GHDC, GJA3, GKAP1, GLB1L3, GLCE, GLDC, GLI3, GLIPR2, GLIS3, GLMP, GLRB, GLT8D2, GMDS, GNA11, GNAI1, GNAO1, GNG11, GNG12, GNG2, GNG7, GOLGA3, GOLGA6L4, GOLIM4, GPC1, GPC6, GPLD1, GPM6A, GPM6B, GPR137B, GPR137C, GPR155, GPR160, GPR161, GPR176, GPR19, GPR37, GPR63, GPRC5B, GPRIN2, GRAMD1B, GREB1, GREB1L, GRIA1, GRIA3, GRIK5, GRK3, GRK4, GRK5, GRM8, GRTP1, GSE1, GSN, GSTM3, GTF2IRD2B, GUCY1A1, GUCY1B1, GXYLT2, GYPC, H1-2, H2AC6, H2BC12, H2BC21, H2BC5, H2BC8, H3C6, H4C8, H6PD, HABP4, HACL1, HAP1, HAPLN4, HAS3, HCFC2, HCN1, HCN4, HDAC9, HDC, HDDC3, HECA, HECW1, HEG1, HERC5, HERPUD1, HES1, HES7, HEY1, HEYL, HGSNAT, HHAT, HHIP, HHIPL2, HHLA1, HIP1R, HIVEP3, HK2, HLA-B, HLA-C, HLA-DOA, HLA-DPB1, HLA-DQB1, HLA-DRB1, HMCN1, HMGA1, HMMR, HMOX1, HOOK1, HOOK3, HOXA1, HOXA10, HOXA11, HOXA13, HOXA2, HOXA3, HOXA5, HOXA6, HOXA9, HOXB1, HOXB13, HOXB6, HOXC11, HOXC12, HOXC13, HOXD10, HOXD11, HOXD12, HOXD13, HOXD9, HPCAL1, HPDL, HPS1, HRC, HRH1, HRK, HS3ST1, HS3ST3A1, HS3ST3B1, HSD11B2, HSPA12A, HSPA1A, HSPA2, HSPB1, HSPE1, HTATIP2, HTRA1, HTRA3, HVCN1, ICA1, ICAM1, ICOSLG, ID1, ID2, ID3, ID4, IER5L, IFFO2, IFI44L, IFIT5, IFITM1, IGDCC3, IGDCC4, IGFBP2, IGFBP3, IGFBP5, IGFBP7, IGFBPL1, IGSF1, IGSF21, IGSF3, IGSF9B, IKZF2, IL10RB, IL11RA, IL13RA1, IL17D, IL17RA, IL17RD, IL1RAP, IL4R, IL6ST, ILDR2, IMPA2, INA, INAFM1, INHBA, INKA1, INPP1, INPP4B, INPP5D, INPP5F, INSR, IPO5, IQGAP2, IRF2BPL, IRS2, IRS4, IRX3, IRX5, ISLR, ISLR2, ISM1, ITGA11, ITGA3, ITGA4, ITGA5, ITGA6, ITGA7, ITM2A, ITM2B, ITPK1, ITPKB, ITPR1, ITPRID2, ITPRIPL2, JADE1, JADE2, JAK1, JCAD, JHY, JOSD2, JPH3, JPH4, JUN, JUNB, JUND, KALRN, KANK1, KANK2, KAT6B, KATNAL2, KATNB1, KAZALD1, KBTBD8, KCNB1, KCNC1, KCND1, KCND2, KCNH2, KCNK10, KCNK5, KCNMB4, KCNN1, KCNN2, KCNQ2, KCNQ5, KCNT2, KCTD10, KCTD12, KCTD14, KCTD21, KCTD6, KDM6B, KERA, KHDC1, KHDRBS2, KHDRBS3, KHK, KHNYN, KIAA0408, KIAA1614, KIAA1671, KIAA1755, KIDINS220, KIF17, KIF1A, KIF21A, KIF26B, KIF5A, KIFAP3, KIFC3, KIRREL1, KIRREL2, KITLG, KLF13, KLF15, KLF5, KLF6, KLHDC7A, KLHDC9, KLHL29, KLHL3, KLHL4, KLHL42, KLHL8, KMT5A, KNDC1, KREMEN1, KREMEN2, KRT18, KRT19, KRT8, KSR1, KYAT1, L1TD1, L3MBTL1, LACC1, LACTB2, LAMA2, LAMA3, LAMA4, LAMA5, LAMB1, LARGE2, LASP1NB, LAYN, LBH, LCK, LCTL, LDAF1, LDB2, LDLRAD3, LEF1, LEMD1, LGALS1, LGALS3, LGALS3BP, LHFPL4, LHFPL6, LHPP, LHX2, LIF, LIFR, LIMD1, LIN28A, LIN28B, LIPG, LIPT1, LIX1, LIX1L, LLGL2, LMF1, LMNA, LMO7, LMX1B, LNP1, LNPEP, LNPK, LNX2, LOC102724560, LONRF2, LOX, LOXL2, LPAR1, LPAR3, LPCAT1, LPGAT1, LPIN1, LPL, LRAT, LRATD1, LRBA, LRCH1, LRCH2, LRFN1, LRIG1, LRIG3, LRP10, LRP11, LRP12, LRP1B, LRP2, LRP8, LRRC10B, LRRC17, LRRC2, LRRC27, LRRC32, LRRC37A3, LRRC4, LRRC4C, LRRC8C, LRRC8D, LRRC9, LRRFIP2, LRRN1, LRRN2, LRRN3, LRRN4CL, LSAMP, LSR, LTBP3, LUM, LXN, LY6G6D, LY6G6F-LY6G6D, LYN, LYNX1, LYPLAL1, LYST, MAB21L2, MACC1, MACF1, MACO1, MAF, MAFB, MAGI1, MAL2, MAML2, MAML3, MAN1A1, MAN1C1, MANSC1, MAP1A, MAP1B, MAP1LC3A, MAP2, MAP2K5, MAP2K6, MAP3K15, MAP3K20, MAP3K21, MAP3K9, MAP7, MAPK10, MAPK11, MAPK15, MAPKBP1, MARK1, MARVELD1, MARVELD2, MATCAP2, MATN2, MATN3, MB21D2, MBD2, MBNL1, MBNL2, MC1R, MCC, MCF2L, MCRIP2, MDGA1, MECOM, MED10, MED12L, MEF2C, MEGF9, MEIOC, MEIS1, MERTK, MET, METRNL, METTL8, MEX3B, MFAP2, MFAP4, MFSD11, MGLL, MGMT, MGST1, MICB, MIF4GD, MINAR1, MITF, MIXL1, MLLT11, MLLT6, MMP11, MMP14, MMP2, MMP25, MN1, MND1, MOB3A, MOB3B, MOB3C, MOCOS, MORC4, MPPED2, MPV17L, MRAS, MRC2, MRGPRF, MRM1, MROH8, MRPS28, MSRA, MSRB3, MSX1, MSX2, MT1X, MTA3, MTARC1, MTCL1, MTFP1, MTMR11, MTMR6, MTMR7, MTSS1, MTURN, MUC3A, MUSTN1, MVP, MXD1, MXRA5, MYCL, MYEF2, MYH14, MYLIP, MYLK, MYO16, MYO1B, MYO5A, MYO5B, MYO5C, MYO6, MYOF, MYOZ3, N4BP3, NAALAD2, NAB2, NABP1, NACAD, NACC2, NALF2, NANOG, NANOGP8, NANOS1, NAP1L2, NBEAL2, NBPF1, NBPF10, NBPF14, NBPF15, NBPF19, NBPF20, NBPF26, NBPF8, NBPF9, NCAN, NCEH1, NCK2, NCKAP5, NCR3LG1, NDNF, NDRG1, NEBL, NECAB2, NECTIN1, NEDD9, NEFL, NEFM, NEK6, NEK7, NEK8, NELL2, NETO1, NETO2, NEU3, NEXMIF, NFASC, NFATC1, NFATC2, NFATC4, NFE2L3, NFIA, NFIB, NFIX, NHERF1, NHERF2, NHSL2, NID1, NID2, NIN, NIPAL1, NKD1, NKD2, NKX1-2, NLE1, NLGN3, NLGN4X, NLK, NLN, NLRP2, NME3, NME5, NMRAL1, NMRK2, NMU, NOD1, NOS1, NOS1AP, NOTCH2NLA, NOTUM, NOX4, NPAS2, NPIPA5, NPL, NPR3, NPTXR, NPY1R, NQO2, NR1H3, NR3C1, NR5A2, NR6A1, NRARP, NRCAM, NRGN, NRP1, NRP2, NRTN, NRXN3, NSG1, NSUN7, NT5E, NT5M, NTF3, NTM, NTN1, NTN4, NTNG2, NTS, NUAK1, NUAK2, NUDT12, NUDT7, NUMA1, NUP210, NUP37, NUTM2B, NXN, NXPH2, NXPH4, NYAP1, NYNRIN, OAF, OCA2, OCIAD2, OCLN, ODC1, OLFM1, OLFML1, OLFML3, OMA1, OPHN1, OPTN, OSBP2, OTX2, OXR1, P4HA2, PABIR2, PABPC4L, PAG1, PAIP2B, PAK4, PALLD, PALM, PALM2AKAP2, PALS2, PAM, PAQR9, PARD3B, PARD6B, PARVA, PAWR, PAX2, PAX3, PAX5, PCDH11X, PCDH18, PCDH9, PCDHAC2, PCDHB10, PCDHB14, PCDHB16, PCDHB2, PCDHB9, PCDHGB4, PCDHGB6, PCED1B, PCGF1, PCGF5, PCLO, PCOLCE, PCOLCE2, PCSK2, PCSK5, PCSK9, PCYOX1L, PCYT1B, PDCD2L, PDE10A, PDE11A, PDE4D, PDE4DIP, PDE5A, PDE7B, PDE8A, PDGFA, PDGFC, PDGFD, PDGFRA, PDGFRB, PDLIM2, PDLIM4, PDP1, PDPN, PDYN, PDZD2, PEG3, PELI1, PENK, PEX7, PFKFB3, PGF, PGM1, PGM2L1, PGM5, PHACTR3, PHF2, PHF20L1, PHF7, PHLDB2, PHLPP1, PHOSPHO2, PHYHD1, PHYHIPL, PID1, PIERCE1, PIEZO2, PIF1, PIGC, PIK3AP1, PIK3CB, PIK3R3, PIKFYVE, PIM2, PIP5K1B, PIPOX, PKDCC, PKNOX2, PKP2, PLA2G4A, PLAAT3, PLAC1, PLAU, PLBD1, PLCB1, PLCH1, PLCL2, PLCXD1, PLD5, PLEC, PLEKHA6, PLEKHA7, PLEKHB1, PLEKHF1, PLEKHG1, PLEKHG6, PLEKHH1, PLEKHM3, PLK2, PLOD1, PLOD3, PLPP2, PLPP7, PLPPR2, PLS1, PLS3, PLSCR1, PLXNA3, PLXNA4, PLXNC1, PMAIP1, PMEPA1, PMP22, PNMA2, PNMA3, PNMA8B, PNPLA4, PNPO, PNRC1, PODXL, POLR3G, POU3F1, POU6F1, POU6F2, PPARD, PPARGC1B, PPFIBP2, PPIC, PPL, PPM1H, PPM1J, PPM1M, PPP1R13L, PPP1R15A, PPP1R16B, PPP1R18, PPP1R1A, PPP1R26, PPP1R3B, PPP1R9A, PPP1R9B, PPP2R2B, PPP2R2C, PPP2R5B, PPP3CC, PPP4R4, PRAC1, PRAC2, PRDM1, PRDM14, PRDM16, PRDM2, PRDM4, PRDM5, PRDX1, PREX2, PRICKLE3, PRIMA1, PRKAA2, PRKAR1B, PRKAR2B, PRKCB, PRKCE, PRKD1, PRKG1, PROB1, PRODH, PROM1, PROS1, PROSER2, PROX1, PRR16, PRR36, PRR5L, PRRT2, PRRX2, PRSS12, PRSS16, PRSS23, PRSS56, PRSS8, PRTG, PRUNE2, PSMG4, PSTPIP2, PTGES3L, PTGES3L-AARSD1, PTGIS, PTGR2, PTGR3, PTGS1, PTGS2, PTH1R, PTK2B, PTK7, PTP4A3, PTPN21, PTPN5, PTPN6, PTPRB, PTPRF, PTPRR, PTPRT, PTPRZ1, PUDP, PWWP2B, PWWP3B, PXDC1, PXDN, PXK, PXMP2, PYGO1, PYROXD2, RAB22A, RAB27A, RAB30, RAB31, RAB32, RAB36, RAB38, RAB39B, RAB3B, RAB3C, RAB3IL1, RAB3IP, RAB40B, RAB42, RAB9B, RAD50, RADX, RAI1, RALB, RALGPS1, RALGPS2, RAP1GAP, RAP1GAP2, RARA, RARG, RASGEF1A, RASGRF2, RASL12, RASSF1, RASSF3, RASSF7, RASSF8, RBFOX1, RBFOX3, RBM47, RBMS2, RBMS3, RBPMS2, RCAN2, REC8, REEP1, REEP6, RELN, RERG, RET, RFLNB, RFTN2, RFX4, RGL1, RGMA, RGPD5, RGPD6, RGPD8, RGS3, RGS4, RGS5, RGS9, RHBDL3, RHOB, RHOBTB2, RHOBTB3, RHOF, RHOJ, RHOU, RHPN1, RIC1, RIC3, RIDA, RIMBP2, RIMS2, RIMS4, RIN2, RIN3, RIPOR2, RIPPLY2, RMI2, RND2, RND3, RNF103, RNF125, RNF150, RNF152, RNF175, RNF182, RNF43, RNFT1, RNFT2, ROBO2, ROR1, ROR2, RORB, RPA3, RPE65, RPL17-C18orf32, RPP25L, RPRM, RPS6KA5, RPS6KA6, RPS6KL1, RSPO3, RSPO4, RTL5, RTN4RL1, RTN4RL2, RUBCNL, RUMY1, RUMY2, RUMY3, RUMY4, RUNX1, RUNX1T1, RUNX2, RUNX3, RUSC2, RXRB, RYR1, RYR2, S100A10, S100A11, S100A4, S1PR2, S1PR5, SACK1F, SACK1H, SALL2, SALL4, SAMD14, SAMD4A, SAMD5, SAMD8, SAPCD2, SARM1, SATB1, SATB2, SCARF2, SCD5, SCG3, SCG5, SCHIP1, SCN4A, SCN5A, SCNN1A, SCRG1, SCUBE2, SDC1, SDC2, SDC3, SDCBP, SEC14L2, SEC14L6, SEL1L3, SELENOM, SEMA3A, SEMA3B, SEMA3C, SEMA3F, SEMA3G, SEMA4B, SEMA4D, SEMA4F, SEMA5A, SEMA5B, SEMA6B, SEMA6C, SEMA6D, SEPTIN5, SERINC2, SERINC5, SERPINB1, SERPINB8, SERPINB9, SERPINE1, SERPINF1, SERPINI1, SERTAD1, SERTAD2, SERTAD4, SESN1, SESTD1, SETBP1, SETD6, SETDB2, SFMBT2, SFRP1, SFRP2, SFXN2, SGCD, SGMS2, SH2B3, SH2D5, SH3BP2, SH3BP5, SH3GL2, SH3PXD2A, SH3PXD2B, SHANK2, SHB, SHD, SHISAL1, SHOX2, SHROOM2, SHROOM3, SHROOM4, SINHCAF, SIPA1L2, SIRT2, SIX4, SKAP2, SLAIN1, SLC12A8, SLC13A3, SLC15A3, SLC16A10, SLC16A4, SLC18A2, SLC19A3, SLC1A1, SLC1A3, SLC1A4, SLC1A6, SLC24A3, SLC25A21, SLC25A24, SLC25A43, SLC27A5, SLC29A1, SLC29A2, SLC29A4, SLC2A1, SLC2A11, SLC2A12, SLC2A4, SLC30A4, SLC33A2, SLC35D1, SLC35F1, SLC35F2, SLC35F3, SLC37A1, SLC38A4, SLC38A5, SLC39A10, SLC3A2, SLC40A1, SLC43A2, SLC44A5, SLC45A4, SLC4A11, SLC4A3, SLC4A4, SLC6A15, SLC6A16, SLC7A11, SLC7A14, SLC7A8, SLC8A2, SLC9A7, SLCO1A2, SLCO3A1, SLFN13, SLFN5, SLIT2, SLIT3, SLITRK4, SLITRK5, SLITRK6, SLX1A, SLX1B, SMAD3, SMAD6, SMAD7, SMAD9, SMAGP, SMAP2, SMARCA2, SMARCD3, SMIM13, SMIM29, SMIM3, SMIM32, SMOC1, SMOX, SMPD1, SMPDL3A, SMPDL3B, SMS, SMYD3, SNAI1, SNAI2, SNAP25, SNCAIP, SNN, SNRK, SNTA1, SNTB1, SNX10, SNX22, SNX9, SORCS1, SORL1, SOSTDC1, SOX11, SOX13, SOX2, SOX3, SOX4, SOX6, SP7, SP8, SP9, SPACA6, SPARC, SPATS2L, SPINT2, SPP1, SPRED1, SPRY1, SPTSSB, SRCIN1, SRGAP2, SRPX, SRPX2, SSC4D, SSH1, SSPN, ST3GAL1, ST3GAL4, ST3GAL5, ST3GAL6, ST6GAL2, ST6GALNAC3, ST6GALNAC5, ST8SIA1, ST8SIA3, ST8SIA4, ST8SIA5, ST8SIA6, STAC, STAMBPL1, STARD13, STARD8, STARD9, STEAP2, STEAP3, STK17B, STK32B, STK38, STOM, STON2, STOX1, STUM, STX3, STXBP2, STXBP6, SUGCT, SULF1, SULT1A3, SULT1C2, SULT1C4, SUN2, SUSD1, SVEP1, SVIL, SYDE1, SYDE2, SYN1, SYNE1, SYNGR1, SYNGR3, SYNM, SYNPO, SYNPO2, SYNPR, SYT1, SYT14, SYT16, SYT17, SYT3, SYT6, SYT7, SYTL1, SYTL2, SYTL4, TAF4B, TAFA5, TAGLN3, TAMALIN, TANC1, TANC2, TAOK3, TARBP1, TAX1BP3, TBC1D12, TBC1D30, TBC1D31, TBC1D9, TBX15, TBX2, TBX3, TBX6, TBXT, TCEAL2, TCEAL7, TCERG1L, TCF12, TCF15, TCF4, TCF7, TCIRG1, TDO2, TDRKH, TDRP, TEAD1, TEAD3, TEDC2, TEK, TENM2, TENT5B, TERF1, TERF2IP, TERT, TES, TESC, TESK2, TESMIN, TET1, TET2, TET3, TEX261, TFAP2A, TFAP2B, TFAP2C, TFB1M, TGFB1I1, TGFB2, TGFB3, TGFBI, TGFBR2, THBS1, THBS2, THBS4, THEMIS2, THSD4, THUMPD2, TIAM2, TIMCC, TIMP1, TIMP2, TIMP3, TIMP4, TIPARP, TJP2, TK2, TLCD1, TLCD2, TLCD3B, TLCD4, TLE4, TLE5, TLL2, TLR4, TM7SF2, TMCO6, TMEFF2, TMEM100, TMEM117, TMEM119, TMEM121, TMEM132B, TMEM132C, TMEM132D, TMEM14C, TMEM150C, TMEM158, TMEM178A, TMEM178B, TMEM200A, TMEM204, TMEM215, TMEM255A, TMEM263, TMEM268, TMEM35B, TMEM42, TMEM44, TMEM51, TMEM65, TMEM74B, TMEM88, TMEM92, TMOD3, TMSB15C, TMTC2, TMX4, TNC, TNFAIP2, TNFAIP8, TNFRSF10A, TNFRSF10C, TNFRSF10D, TNFRSF11A, TNFRSF11B, TNFRSF19, TNFRSF8, TNIK, TNNT1, TNRC18, TNS1, TNS3, TNXB, TOM1L1, TOM1L2, TOP2B, TOX3, TP53INP1, TP53INP2, TPCN2, TPM4, TRABD2A, TRABD2B, TRAF3, TRAF3IP2, TRAK2, TRANK1, TRAPPC6A, TRIB1, TRIB3, TRIL, TRIM14, TRIM16, TRIM45, TRIM5, TRIM6, TRIM71, TRIML2, TRIO, TRMT9B, TRPA1, TRPC4, TRPM3, TRPS1, TSC22D2, TSC22D3, TSC22D4, TSHZ1, TSHZ2, TSHZ3, TSPAN18, TSPAN33, TSPAN7, TSPAN9, TSPO, TSPOAP1, TST, TSTD1, TTC28, TTC3, TTF2, TTLL11, TTYH1, TUBA1A, TUBA4A, TUBB2A, TUBB4A, TUBB6, TUNAR, TVP23C, TVP23C-CDRT4, TWIST1, TWIST2, TXNL4B, TYK2, TYRP1, UBASH3B, UBE2Q2, UBE2QL1, UGCG, UGT3A2, ULBP1, ULK2, UNC13A, UNC5B, UNG, UPP1, URAD, USP2, USP44, USP51, UTRN, VAMP8, VASH1, VASN, VAT1L, VAV3, VEGFA, VEGFC, VENTX, VGLL3, VIM, VPS13D, VPS9D1, VRTN, VSIG10, VSIG10L, VSNL1, VWA5A, VWCE, VWDE, WASF3, WBP1L, WDR47, WDR54, WDR89, WFDC2, WFIKKN1, WIF1, WIPF1, WIPF3, WNT11, WNT3A, WNT5A, WNT8A, WTIP, WWTR1, XKR4, XKR7, XYLT1, YAF2, YBX2, YPEL5, ZAP70, ZBED3, ZBED6, ZBTB1, ZBTB16, ZBTB41, ZBTB47, ZBTB8B, ZC3HAV1, ZCCHC12, ZCCHC14, ZCCHC24, ZDHHC12, ZDHHC15, ZDHHC4, ZDHHC9, ZEB1, ZEB2, ZFHX3, ZFHX4, ZFP36L2, ZFP42, ZFPM2, ZFR2, ZFTA, ZHX1, ZHX3, ZIC1, ZIC4, ZMIZ1, ZMYND11, ZNF101, ZNF106, ZNF121, ZNF148, ZNF154, ZNF219, ZNF235, ZNF25, ZNF273, ZNF316, ZNF331, ZNF334, ZNF385C, ZNF428, ZNF436, ZNF442, ZNF483, ZNF491, ZNF493, ZNF503, ZNF516, ZNF521, ZNF544, ZNF551, ZNF57, ZNF587B, ZNF589, ZNF618, ZNF619, ZNF620, ZNF654, ZNF671, ZNF681, ZNF70, ZNF703, ZNF704, ZNF747, ZNF75D, ZNF800, ZNF804A, ZNF813, ZNF827, ZNF831, ZNF844, ZNF850, ZNF853, ZNF90, ZNF93, ZNRF2, ZNRF3, ZSCAN10, ZSWIM6, ZSWIM8
Column: mmc4.xlsx-group_5-Unnamed_7

Paper: PMC9023813 (part 6 of 8)
